Paper: PMC12255083
Gene lists read by software from the paper's tables and supplementary files (Rummagene). Names were converted to human gene symbols, whatever the organism studied; row order is not kept.

Column: 13148_2025_1923_MOESM2_ESM.xlsx-Table_S3-Unnamed_6
Genes (14): E2F8 GLIS2 KLF17 EGR4 SP8 EGR1 EGR2 ZNF682 EGR3 RREB1 TFDP1 PRDM9 ZBTB24 E2F6

Column: 13148_2025_1923_MOESM2_ESM.xlsx-Table_S4-Unnamed_1
Genes (15): E2F8 EGR4 EGR3 ZBTB24 E2F6 TFDP1 GLIS2 ZNF682 EGR2 KLF17 SP8 EGR1 RREB1 TF PRDM9
